Paper: PMC12568336
Source: Rummagene, which extracts columns of genes from supplementary tables. Genes are given as human symbols even where the study used another organism, and not in the table's order.

Column: Table5.csv--HHL_loci
Genes (17): ADGRV1, ATOH1, CIB2, CLRN1, GPR156, GRXCR1, GRXCR2, LHFPL5, LOXHD1, MSRB3, PDZD7, PJVK, POU4F3, SMPX, STRC, TNC, USH2A
